Gene lists read by software from the paper's tables and supplementary files (Rummagene). Names were converted to human gene symbols, whatever the organism studied; row order is not kept.

Genes (17): PLK1, ATR, SLX4, WAPL, RECQL5, RAD52, BRCA2, RAD51, ERCC1, PCNA, PSMC3IP, SMC2, POLD3, EME1, TOPBP1, MRE11, MUS81
Column: rsob-8-180018.nxml--proteins
Caption: chronic DNA replication stress associated with oncogene activation. Identifying the key players of MiDAS (**table 1**)  The list of proteins implicated thus far in MiDAS, by either promoting or suppressing MiDAS at CFS and/or telomeres. SCEs, sister chromatid exchanges; TIFs, telomere induced fociERCC1SLX4MUS81EME1WAPLSMC2replicative polymerasesPOLD3PLKTOPBP1RAD52PCNARFCSmc5/6 complexRECQ5MRE11Pol ηATRRAD51BRCA2HOP2TIMELESS/TIPIN complex

Paper: PMC5936717
